Gene lists read by software from the paper's tables and supplementary files (Rummagene). Names were converted to human gene symbols, whatever the organism studied; row order is not kept.

Genes (200): ADA, APP, ARG1, ATG7, BCAP31, BCL10, BCL2, BCL3, BCL6, BLNK, BST1, BST2, BTLA, C4BPA, CASP8, CCR5, CCR7, CD160, CD19, CD22, CD24, CD247, CD36, CD40, CD46, CD58, CD59, CD79A, CD79B, CD80, CD81, CD83, CEBPB, CFD, CFP, CIITA, CISH, CLEC4A, CLEC4E, CLEC5A, CLEC7A, CR1, CSF2RB, CSF3R, CTSS, CX3CR1, CXCL1, CXCL10, CXCR1, CXCR2, CXCR3, CXCR6, ENTPD1, FCER1G, FCGR2A, FCGRT, GATA3, GFI1, GNLY, GP1BB, GZMA, GZMB, GZMK, HLA-C, HLA-DMB, HLA-DOB, HLA-DPA1, HLA-DPB1, HLA-DRA, ICAM1, ICAM2, ICAM3, ICOS, IFI35, IFIH1, IFIT2, IFNAR1, IFNAR2, IFNG, IFNGR1, IGF2R, IKBKE, IKBKG, IKZF2, IKZF3, IL13RA1, IL16, IL18R1, IL18RAP, IL1B, IL1R1, IL1R2, IL1RAP, IL21R, IL2RB, IL32, IL33R, IL6R, IL7, IRAK3, IRF4, IRF7, IRF8, ITGA2B, ITGA5, ITGAM, ITGAX, ITGB2, ITLN1, JAK3, KCNJ2, KLRC1, KLRC2, KLRC3, KLRD1, KLRF1, KLRK1, LAG3, LAMP3, LGALS3, LILRA1, LILRA2, LILRA3, LILRA5, LILRA6, LILRB1, LILRB2, LILRB3, LITAF, LTA, LTB4R, LTBR, LY96, MAF, MAP4K1, MAP4K4, MAPK1, MAPK14, MAPKAPK2, MBP, MCL1, MIF, MME, MX1, NCF4, NFIL3, NFKB2, NFKBIZ, NOTCH1, NOTCH2, NT5E, PAX5, PDCD2, PDGFRB, PECAM1, PLAAT4, PLAUR, PML, PPBP, PRKCD, PTAFR, PTGS2, PTPRC, RAF1, RELB, S100A8, S100A9, SKI, SLAMF6, SLAMF7, SLC2A1, SOCS1, STAT1, STAT2, STAT3, STAT5B, STAT6, SYK, TAL1, TBX21, TCF4, TFRC, TGFBI, TGFBR2, TLR1, TLR2, TLR3, TLR4, TLR5, TLR7, TLR8, TNFRSF10C, TNFRSF13C, TNFRSF17, TNFRSF1B, TNFRSF8, TNFRSF9, TRAF5, TYK2, UBE2L3
Column: 12879_2020_5657_MOESM5_ESM.xlsx-Tab_1_Delta_with_Treatment_All-Gene_Name
Caption: outcome. In the entire patient cohort, 208 genes changed significantly during treatment (Fig. 3a, **Supplemental Excel File Tab 1**)  Additional file 5

Genes (80): APP, ATG7, BAX, BCL10, BCL6, BST1, C1QB, CCL3, CD244, CD3D, CD46, CD83, CISH, CR1, CSF2RB, CTNNB1, CXCR2, FCGR2A, GP1BB, GZMB, ICAM3, IDO1, IFNAR1, IFNAR2, IGF2R, IKBKG, IKZF1, IL10RA, IL13RA1, IL1B, IL1RAP, IL1RN, IL2RA, IL33R, IL6R, IRAK4, ITGA2B, ITGA5, ITGAM, ITGAX, ITLN1, KLRB1, LCP2, LILRB3, LITAF, MAF, MAP4K4, MAPK1, MBP, MCL1, MIF, MME, NCF4, NFKB2, NOTCH1, NOTCH2, PECAM1, PRKCD, PTAFR, PTGS2, SELL, SOCS1, SOCS3, STAT3, STAT5B, STAT6, SYK, TAL1, TAPBP, TFRC, TGFB1, TGFBR2, TLR2, TLR5, TLR8, TNFRSF10C, TNFRSF17, TNFSF4, TOLLIP, TRAF6
Column: 12879_2020_5657_MOESM5_ESM.xlsx-Tab_2_Pre-treatment_SVR_vs_REL-Gene_name
Caption: outcome. In the entire patient cohort, 208 genes changed significantly during treatment (Fig. 3a, **Supplemental Excel File Tab 1**)  Additional file 5

Genes (42): ABL1, BAX, CCL3, CCL4, CD244, CD7, CD81, CISH, FYN, GNLY, GZMB, HAVCR2, IKBKE, IKZF1, IL10RA, IL12RB1, IL18RAP, IL2RB, IL33R, ITGA4, ITGAL, ITLN1, KLRC3, KLRC4, KLRD1, KLRG1, KLRK1, LCK, LILRA5, MAF, MAP4K4, NCAM1, NCR1, PDCD2, PRF1, PTGER4, SIGIRR, STAT4, TBX21, TFRC, TICAM1, ZAP70
Column: 12879_2020_5657_MOESM5_ESM.xlsx-Tab_3_Post-treatment_SVR_vs_REL-Gene_Name
Caption: outcome. In the entire patient cohort, 208 genes changed significantly during treatment (Fig. 3a, **Supplemental Excel File Tab 1**)  Additional file 5

Paper: PMC7718661
